Paper: PMC11361772
Source: Rummagene, which extracts columns of genes from supplementary tables. Genes are given as human symbols even where the study used another organism, and not in the table's order.

Column: kcj-54-577-s002.xls-kcj-54-577-s002-Unnamed_2
Genes (13): CPNE8, DLG2, FUNDC1, GABRQ, IL1RAPL1, KCNH2, MYO10, NOS3, PDE1C, PIEZO2, PRKG1, SEMA3C, SMAD3
